Source: Rummagene, which extracts columns of genes from supplementary tables. Genes are given as human symbols even where the study used another organism, and not in the table's order.

Genes (7): MYT1, GDPD2, RPS6KA6, KCNK9, GRB7, TSPYL5, MUC3A
Column: OMCL2022-5130648.nxml--Id
Caption: × expMUC3A + 0.4495 × expMYT1 + 0.2650 × expRPS6KA6 + 0.0359 × expTSPYL5 (**Table 1**)  Regression coefficients of the seven PTEN mutational status-associated prognostic genesGDPD2GRB7KCNK9MUC3AMYT1RPS6KA6TSPYL5

Paper: PMC8890874
